Gene lists read by software from the paper's tables and supplementary files (Rummagene). Names were converted to human gene symbols, whatever the organism studied; row order is not kept.

Genes (7): ATP5PF F2 F3 F5 F7 F8 F9
Column: materials-17-05234.nxml-Table_1-Unnamed_0; materials-17-05234.nxml-Table_2-Unnamed_0; materials-17-05234.nxml-Table_3-Unnamed_0

Paper: PMC11547214
